Source: Rummagene, which extracts columns of genes from supplementary tables. Genes are given as human symbols even where the study used another organism, and not in the table's order.

Genes (18): PRKCB, PYHIN1, SAMD3, SCIMP, SCML4, SH2D1A, SIRPG, SLAMF1, SLAMF6, SP140, TBX21, TESPA1, TFEC, TNFSF8, TRAT1, UBASH3A, WDFY4, ZNF831
Column: fonc-11-755668.nxml--Unnamed_0
Caption: genes was constructed by using the criteria of weight >0.20 ( Figure 4C and **Table 2**)  List of genes co-expressed with PLA2G2D with weight value >0.20TLR8ZC3H12DTIFABSIGLEC8SLFN12LTTC24TNFRSF13BTIMD4TCL1APTCRATARPTMEM156ZNF80TMEM150BSTAP1RAB37TNFRSF17SCUBE1SIGLEC7

Genes (19): PTCRA, RAB37, SCUBE1, SIGLEC7, SIGLEC8, SLFN12L, STAP1, TARP, TCL1A, TIFAB, TIMD4, TLR8, TMEM150B, TMEM156, TNFRSF13B, TNFRSF17, TTC24, ZC3H12D, ZNF80
Column: fonc-11-755668.nxml--Unnamed_2

Genes (7): GAPDH, PLA2G2D, SH2D1A, SLAMF1, SLAMF6, TRAT1, ZNF831
Column: Table_1.docx-0-Genes
Caption: each gene was detected at least three times. The primer sequences are listed in **Supplementary Table 1**  Click here for additional data file

Paper: PMC8558485
